Paper: PMC12259255
Source: Rummagene, which extracts columns of genes from supplementary tables. Genes are given as human symbols even where the study used another organism, and not in the table's order.

Column: jci-135-179822-s091.xlsx-Sheet1-Mapped_Gene
Genes (30): HPCAL1, PRKN, PRDM16, H3-3A, ATXN1, MGST1, PDZD2, ANO4, KSR2, JARID2, LUZP2, ADGRA1, CTNNA3, TSPAN13, RXFP1, SLIT3, NEDD4, C16orf96, PTPRN2, CACNA1C, SLC1A1, CAMTA1, DLGAP2, UPP2, RBFOX1, NXN, PALM, IFT43, F13A1, AHI1

Column: jci-135-179822-s093.xlsx-Sup_Fig_3A-gene
Genes (203): CAMTA1, ECE1, MCAT, HBS1L, ADAM8, GPN2, HYLS1, NUDT16L1, RCL1, DNAJB6, TIMM22, SEC23IP, AK3, TNR, NT5DC3, RRM2, MAP2K3, RPS6KA1, DHRS7B, TMEM50B, CHSY1, CFD, GZMM, ACVR1, AZU1, TSPAN13, ODC1, EPHX1, UVRAG, NPEPL1, PDZD2, ACBD3, PLPP6, GLOD4, ATXN1, SRP9, NOL10, RFX7, SFMBT2, RGS12, PCSK6, CDON, STT3A, C5orf22, TTLL5, CHEK1, ANKMY2, BAG3, TMEM11, RHNO1, ETFDH, SNX18, JARID2, TMEM63A, MRPL19, DNAJA3, ZNF511, SPMIP2, IL10RB, PTPRN2, ZDHHC18, SYT9, CDC34, SDE2, MED16, DROSHA, TIAL1, CACNA1C, MADCAM1, GLYR1, R3HDM4, ARID1A, DLGAP2, NMRAL1, NRIP2, ROGDI, ANGPT1, PRSS57, BSG, CORO7, NOS1, HPCAL1, RGS10, ALPL, PARP11, TTLL12, KNDC1, ABR, OLIG2, BZW2, PTBP1, ITFG2, NTNG2, MGST1, TFAP4, LMO3, TPGS1, LIN9, ZNF215, USP22, CRACR2A, ARL15, GEMIN4, CTSZ, SLC1A1, UBN1, LRPAP1, GAS2L3, MSANTD1, TRNP1, SNRPA1, FSTL3, SETX, CCNA2, TULP3, FKBP4, PYCR2, VASN, HERPUD2, STX16, HSPG2, RNF126, ERICH1, NATD1, C16orf96, IFT43, NBPF3, ZNF214, MEGF6, ANXA5, AHI1, SCUBE1, TUBB1, MED27, PUS3, PLPPR3, ARID3A, CDIP1, SEC61G, MYB, C1QTNF3, FEZ1, GRK5, GLIS2, HMOX2, IFNAR2, MGRN1, LRRK1, ANKS3, BIK, UBALD1, PIGV, TUBGCP2, EFCAB6, EXOSC9, CDC37L1, ZNF500, BBS7, PPID, RAB22A, FOXM1, INPP5F, NUDC, PALM, ELANE, GPATCH3, TRPC3, POLRMT, APCDD1L, SPATA6L, VENTX, HCN2, USP48, KHDRBS3, DHX15, NXN, EI24, VPS53, FNIP2, SLIT3, VAPB, NEDD4, OLIG1, HTT, TGFB3, GPATCH2L, C4orf46, DTNBP1, AMACR, NELFCD, IFNAR1, TTF1, MCMBP, DOK7, GNAS, PRDM16, DPH6, IFNGR2, PAM16, TSPO, F13A1, C12orf42, GCFC2
